Source: Rummagene, which extracts columns of genes from supplementary tables. Genes are given as human symbols even where the study used another organism, and not in the table's order.

Genes (52): BTAF1 AFTPH ATP6V1A C16orf96 CCT2 ANK3 ACTR3 CDK9 CDC42BPB C5 CRACD COPG1 AP2A1 AFG3L2 TEKT2 ANXA2 AP2M1 APOBEC3G CPOX ARHGEF18 AP3M1 ATM TNPO1 COPE CAPZB WWC2 ACTR2 CSDE1 ADGB CCT5 U2AF2 YTHDC1 TRIM28 CCAR2 BAZ2A ADAR STT3A ABCF1 TARDBP C3 BZW1 ATXN2L ARFGEF1 COPA AGO2 AIMP1 APOBEC3C AP2B1 ABCF2 SRSF1 AP3B1 CCT8
Column: ADVS-11-2405997-s001.docx-3-Gene_names

Genes (51): EPHA2 FEN1 EIF2AK2 ETFB E2F2 TRIM56 ESCO2 EHD1 ESRP2 EIF4A3 EIF4G2 ZC2HC1A EIF3F EMD UBASH3B DDX19B EFTUD2 EIF3L FBL EIF3I FAT2 DIAPH2 CUX2 FAM120C EPS15L1 ZNF638 DDX28 STT3B DARS1 ETAA1 DBF4B DNAH10 DDX6 CSE1L SACK1H DHX36 TNRC6A SRSF10 DHX32 TARS1 FADS2 FERMT3 EIF4G1 EXOSC2 TSLIG3B DDX21 THBS2 EIF3A DHX15 EIF4E DHX30
Column: ADVS-11-2405997-s001.docx-3-Gene_names_1

Genes (49): SRSF3 UNC45B H1-10 KRT35 LRIG1 LPCAT1 HADHB KARS1 KCNJ16 IL17RC LARS1 FUBP3 LAMB3 FOXF2 GARS1 FOCAD HNRNPA1L2 KAT2A TASOR2 KHDRBS3 KPNA2 HJURP ZC3HAV1 HELZ2 HDAC1 HNRNPL FLNC THEMIS HYOU1 KPNA5 STX16 ITGA6 H1-0 TOP2A ILF3 GFPT1 GNL3 GPAT3 LAMA5 LDHB LCLAT1 HNRNPA0 HSPA9 HDGFL2 H2BC21 IARS1 TRPV5 IMMT LEMD1
Column: ADVS-11-2405997-s001.docx-3-Gene_names_2

Genes (51): MRPS9 TBC1D10A PAPLN MRPL15 MASP1 MAGT1 MRPL2 MRPL43 LRRC59 MDH2 MYL9 NEK4 MBNL1 MLH1 MARF1 MAGED1 MAP1B MRPS22 SSB MAP2K1 NDUFAF8 MYBBP1A MAGED2 LRRC66 ZMYM4 NFX1 MAGIX MAP10 TLN2 TTLL9 TOR1A MKRN1 NEMF WDR1 MSI2 NPM1 LUC7L2 PAICS OCLN NONO MRPS34 PALMD LRRC4B NOLC1 OR10K2 MRPL18 NOP58 SUGP2 MYRF NPEPPS MRPS18A
Column: ADVS-11-2405997-s001.docx-3-Gene_names_3

Genes (51): PSMD3 PPP2R1A PARP12 TPI1 SYNM RAP1B PGM2 RDH11 PFN1 PPME1 PARP2 PEG10 PRSS1 PLEKHH2 RBPMS RARS1 WRAP53 PTPRF PDZD2 PRPF8 SSBP1 PCBP2 PLS3 PUM1 TUT4 PGP POLR2H QKI RBM45 PRPS1 PTBP3 PKP3 PROSER3 PUM2 POLR3A RALY PRDX6 ZNF507 PCARE PIK3CA PHF6 RBM7 PGK1 PCSK2 RBM25 PHB1 TMPO FASTKD4 RASGEF1C RANBP1 POLR2B
Column: ADVS-11-2405997-s001.docx-3-Gene_names_4

Genes (50): SNRPA1 SLC39A13 SNRNP200 SLC22A23 RPS24 SLC25A10 RPL26L1 SMG7 RREB1 ROCK2 SMC2 SPATS2 SPCS2 RUFY1 STAU2 SETBP1 WTIP SNRPD3 RNF213 SF3B3 TARBP2 SCAMP3 TRA2B ZNF521 SPATS2L TXNRD2 RPS8 SRP14 SMG5 RPL9 RPUSD3 RPL13A RMDN1 SLC35C1 RPL5 RPL12 RSL1D1 SRP68 RPGRIP1L SRRM1 SRRM2 RRBP1 TDRD15 SNX27 TMX1 RPL36 SNRNP70 SORBS3 SLC16A1 SDE2
Column: ADVS-11-2405997-s001.docx-3-Gene_names_5

Paper: PMC11558147
